Paper: PMC6314319
Source: Rummagene, which extracts columns of genes from supplementary tables. Genes are given as human symbols even where the study used another organism, and not in the table's order.

Column: ott-12-233.nxml--Gene_detected
Caption: to the manufacturer’s instructions. The primers used in this study can be found in **Table 1**  Primers used in this researchCD44CD133EpCAMLGR5TFF3MUC2DDX27GAPDH
Genes (7): LGR5, MUC2, DDX27, CD44, GAPDH, PROM1, TFF3
